Paper: PMC6978610
Gene lists read by software from the paper's tables and supplementary files (Rummagene). Names were converted to human gene symbols, whatever the organism studied; row order is not kept.

Column: main.nxml--Unnamed_11
Caption: Figure 2, and SNPs with P<1×10–6 in each of 4 meta-analyses are shown in **Table 2**  Results for Each Urine Excretion Trait With Meta-analysis P<1×10–6a,bDGKDKLF9MYO18BLMAN2LOC101928277ERCC5, BIVM-ERCC5PVT1SEMA6ALMNTD1LOC101929251CACNA2D3NFATC2ARHGAP22CMTM8ARL15NOM1DLEU1
Genes (12): NFATC2, NOM1, KLF9, CACNA2D3, LMAN2, MYO18B, DGKD, CMTM8, SEMA6A, LMNTD1, ARHGAP22, ARL15
